Paper: PMC13572346 (part 2 of 2)
Source: Rummagene, which extracts columns of genes from supplementary tables. Genes are given as human symbols even where the study used another organism, and not in the table's order.

Column: 12672_2026_4740_MOESM6_ESM.xlsx-eQTL_Phe_155_1-probeID; 12672_2026_4740_MOESM6_ESM.xlsx-eQTL_Phe_155_1-Gene; 12672_2026_4740_MOESM6_ESM.xlsx-eQTL_Phe_155_1-Gene_symbol
Genes (570): FASN GLS2 PIK3CD NR3C1 SLC7A5 NMT1 CCNE1 PTK2 SLC2A4 PIN1 NQO2 PDE4D IL10 PRKCA CXCR4 CDKN1B CHEK1 CEBPA S1PR2 CYP2C8 ABCC1 CDK4 GLUL KDM6B CDC25B VCP HINT1 PYGL CYP2E1 PHB2 JUN RARA ENPP1 PPARD SPHK2 CSNK1D FLT4 BMPR2 SLC2A1 TLR2 PIK3CB DUT PLEK HSPA4 ATG5 DHFR ESRRA XBP1 CYP24A1 GAPDH CD83 DNMT1 SMAD2 KRT2 VDR NRF1 TFPI PRKCB TCF4 AURKB LDLR COMT CHUK F13A1 ALOX12 USP7 FDPS PTX3 TMPRSS6 TF KDM5B CTNNB1 ROCK1 ADA CXCL8 CHEK2 LRRK2 CREB1 DUSP3 LPAR2 EIF2AK2 LGALS3 SOAT1 LAP3 ATF5 ABCG2 SPP1 ACSS2 RUNX2 HSPA5 BCAT1 BCL2 IGFBP3 NR1H3 MPG PTGES HDAC3 PRKCZ GDF15 CD274 YWHAZ PRKCQ NRP1 HMGB1 EGF PSAT1 RAB7A RIPK3 ALDH1A1 NFATC1 BBC3 MLKL MDM4 CTBP2 E2F2 TLR9 FLT1 BID HSPB1 KDM3A FBP1 CSNK2B POMC ENO2 RXRA SQSTM1 CDH1 IL1B PLAU PCNA HK2 PTGER4 PTPN1 NFKB1 PLCG1 MDM2 JUNB TRPM7 PARP1 BAK1 AXL ABCC2 HIF1A TNKS2 IGF2 ATG4B NQO1 HDAC4 FABP5 PPIA KDM5A MMP1 ADAM10 CD55 STAT1 EP300 TNKS USP10 TGFA MAPT FTO JAK2 FARSA EGLN3 TXN NOS2 MAP2K2 ABL1 TIMP2 SYK HSD17B1 BCL2L1 PTEN PIK3CG PIK3R1 VEGFA SPOCK1 BIRC5 CNR1 ERBB2 CAV1 PTPN11 ACACB TGM2 PPARG TRPV2 CES1 ATF4 GCK IRAK4 TGFBR1 ALOX15 CCNA2 CAMKK2 KCNH2 MMP8 PTPRC PGF GRK6 MAPK9 EZH2 PFAS ZEB1 FAS MAP3K14 AKT1 HPGD CTSL RUNX3 CCND2 CYP2J2 GFAP TNFRSF10A RB1 MTOR CXCR2 MTA1 ITK SREBF1 IKBKB IL6 HMOX1 SELP FASLG CCR6 CCR1 POR ATG3 PLK1 SLC7A11 THRB ZHX2 KRAS NAT1 LTF SIRT2 CD36 MAPK8 GABBR1 PTPN2 MMP9 CSNK2A1 RARB BRAF CTSD MIF ODC1 CCND1 HMGCR NPEPPS KDM4C NPC1 GSK3B GPBAR1 CA2 GLS MAP2K1 PRKCD IRF1 IGF1R ICAM1 TNFRSF1A CEBPB NEU1 MYLK AXIN1 NLRP3 HGS GADD45A GUSB SLC22A1 GFER CCNB1 PHLPP1 CBS YES1 MCL1 SMO METAP2 EZR HSF1 CYLD GCLM TYMS CES2 EGLN1 WDR5 PRF1 ALOX5 PRKAA1 KDM4B RIPK1 CAPN1 HOXA10 ADH5 MARK3 GAA MDH2 GSTO1 DHCR7 SLC16A3 CCR2 RPS6KA1 CPT2 PAX8 CACNA1D CD86 RARG ESR1 AXIN2 GLRX APOD PRMT5 CASP1 FOS KIF11 RELA CFLAR ITGB1 CYP1B1 RAF1 POLB KDM1A CYP17A1 TNFRSF10B CD14 ANPEP ITPA NOS3 NKX3-1 FGF2 IDE GSTM1 CAT TUBB UCP2 EIF2S1 NOP2 CASP7 PARK7 DOT1L APOM ATF6 ERN1 CTSB PTPRA PTK2B ERBB3 SCD TRIM24 MGST1 ZAP70 ITGB3 SERPINE1 CXCR1 LDHA MTAP MYC LPL KEAP1 VRK1 NR1I2 TXNRD1 PPT1 C5AR1 LEP FN1 CLDN4 CDC37 MAPK14 THRA DAPK1 CYP21A2 APRT STING1 FARSB ADRB2 STAT3 TRPV4 SLC40A1 CCL2 MAPK3 EIF2AK3 AKR1C1 GLUD1 TG SLC5A5 THBS1 PIK3CA TEK P2RX7 GPHN PTGS2 GLI1 NR1I3 SLPI AHR ABCA1 GADD45B SIRT1 CDK2 CD40 CCR7 HSP90AA1 FLT3 SNCA F2RL1 RAC1 UQCRC1 PEA15 RPS9 PRDX5 LYN CSNK2A2 ADIPOR2 TP53 FBXW7 MYB HIF1AN ATP6V1B2 NFE2L2 SPI1 AKR1C3 PLAT CD81 P4HA1 IDO1 ERAP1 MMP14 CBR1 CAPN2 SRPK1 PRKAB1 APP DCUN1D1 PRDX2 CDK6 HDAC1 ATF3 IFNG ENPP2 BMP2 GPR35 SLC16A1 PHB1 CTSC LGALS8 TNF SMAD3 BAX VIM VCAM1 HSP90AB1 AKR1C2 JDP2 MAP3K5 GSTP1 NFKBIA BAD ACP1 SOD1 TOP2B GPT2 GPER1 GGCX GSTM2 ROCK2 PTPN12 AKR1B1 CNR2 FUT7 NR3C2 PPARA ACLY GATA3 BRCA1 LGALS4 ACE GLO1 BECN1 RASSF1 NAMPT CLDN5 ESR2 RBFOX2 MPO SRC CDKN1A EPRS1 FTCD CXCL1 CACNA1H CDKN2A ALDH2 SULT1A1 RET HPSE GARS1 FOSL2 LDHB KDM4A MYD88 NEK6 CD38 GCLC CXCL10 CASP9 CASP3 CDK9 SOAT2 CDK7 APC LGALS1 KCNN4 EGLN2 FKBP1A DHRS4 INSR LPAR3 JAK1 PTGER2 AHCY PRKAG2 LPAR1 KLF5 COL1A1 CCR4 CDC25A ILK ABCB1 EPOR KAT2B BIRC2 TIGAR HNRNPA1 MAPK1 PTGS1 CTBP1 CPT1A ATF1 ST6GAL1 KCNA3 PRKCE TRPV1 GBA1 BIRC3 NUAK1 BMP4 APEX1 ADRB1 TLR4 TBK1 IL4 CYCS EPHX2 CPQ SIRT3 CDK8 LPCAT1 EPHX1 DPP4 GOT2 HKDC1 ASNS CYP11A1 RNASE1 SFTPB CASP8 GGPS1 CYP2D6

Column: 12672_2026_4740_MOESM6_ESM.xlsx-pQTL_Fin_Phe_155_1-probeID; 12672_2026_4740_MOESM6_ESM.xlsx-pQTL_Fin_Phe_155_1-Gene_symbol
Genes (167): LAP3 GDF15 HSPB1 GLRX PTN FTCD APOE COL1A1 ACE SELP AKR1B1 HMOX1 PDGFRA PIK3CA TIMP2 GSTM1 CAMP SYK TNFRSF1A VEGFA MMP9 HK2 CD14 FOLH1 MET CXCL12 ALDH1A1 MMP8 SNCA ADH1B CD55 MAPK9 NMT1 PLAU APOM CDKN1B ERAP1 COMT RNASE1 NQO2 LGALS8 NTRK3 UGT1A1 SHBG CPQ SFTPB NQO1 APRT GCLM GSTO1 ACP1 IGFBP3 RBP4 ADH1C ADH5 SIRT3 CCL3 NFKB1 SELE ERBB3 CXCL2 PDGFRB GLUL LTF RET ADH1A HPSE EGLN1 MARK3 MAPK3 TEK VTN CDH17 EGF CAT AKR1C3 P4HB PLEK TF PARK7 TFPI ALDH2 ALPP FAS SPP1 FGF2 POR CRP SLPI KDR MAP2K1 VIM GUSB LGALS4 CCL16 NRP1 CXCL10 AGT MCL1 PPT1 CAPN1 GGPS1 ADH4 TGM2 GAPDH IGFBP1 GSTP1 PLAT REN ERN1 RPS6KA1 FLT4 CD274 MPO PRKCA PIK3CG CASP3 CXCL3 NOTUM ITPA TNFRSF11B CXCL1 ICAM1 PLCG1 ADIPOQ CBR1 FASN STAT3 LGALS3 ENPP2 IDE PLA2G2A BID APP PKLR GLO1 MMP12 MAPK8 IRAK4 CTSD HSF1 SPHK2 CD36 MIF HINT1 F2 GAA MRC1 PSAT1 ENO2 SERPINE1 KLK3 DUT APEX1 LYN CCL5 PYGL AKR1D1 MMP1 BDNF FOXO3 LDHB GC FBP1 CTSB LDHA FN1

Column: 12672_2026_4740_MOESM6_ESM.xlsx-pQTL_UKB_Phe_155_1-probeID; 12672_2026_4740_MOESM6_ESM.xlsx-pQTL_UKB_Phe_155_1-Gene_symbol
Genes (217): CSF3 GCLM MPO FOLH1 GFAP ADH1B PLA2G2A CASP8 APRT SHBG ALPP REN FLT3 YES1 PKLR IGF1R IL33 LGALS1 TXN CTSD TNFSF11 CASP9 FBP1 ACHE SPOCK1 COL1A1 FTCD FGF2 AXIN1 CD80 TNFRSF11B ST6GAL1 CA12 AXL TGFA CD38 NPY TEK PRDX2 FARSA PECAM1 P4HB PGF PTPRC CEBPB CTSL CPQ SERPINA6 OPLAH ADIPOQ KDR AOC3 BDNF CDH17 PDGFRB CTSB SERPINE1 PTX3 CTSC SPP1 SIRT2 APP SELE ALDH1A1 HSPB1 NFKB1 FGF23 IFNG CXCL8 EIF2AK2 YAP1 MET FASLG CALCA ADH4 HPSE TFPI CA9 VEGFA CXADR GLO1 ICAM1 CCL16 CXCL1 TIMP2 LAP3 ENO2 FABP4 IL10 BID F3 NRP1 CDH1 AKR1B1 TIGAR APOM ITPA FLT1 CBS EIF2AK3 TOP2B TTR PTN CA2 LPL DPP4 PLAT GC CCL4 ERN1 CDKN1A EGLN1 RNASE1 TP53 HMOX1 NOS2 ERBB2 CCL3 RET NOS3 ABL1 CASP3 TNFRSF10B POMC APOD ERBB3 SOD1 SELP GFER LGALS3 MAP2K1 SLC16A1 MAPK9 CXCL12 TXNRD1 GLRX FN1 MMP1 CD274 PON1 LGALS4 ANPEP GDF15 SMAD3 BCL2 ACE GSTP1 ACP1 FLT4 MRC1 FAS F2 KLK3 TG AHCY IGFBP3 TNFRSF1A COMT VCAM1 APOE CD36 NFATC1 TNF CSF2 CRH ENPP2 EGFR CASP1 TGFB1 FABP5 CASP7 MMP12 CD86 CD83 CD55 CPA1 TGM2 LDLR EGF APEX1 CCL5 PLAU PRKAB1 MIF PAEP TF CD40 PARK7 PDGFRA IDO1 NTRK3 SOD2 CES1 IGFBP1 LGALS8 CD14 EPHX2 CES2 SNCA CAT TLR4 CXCL10 MMP9 NAMPT EZR MMP8 MMP3 SULT1A1 BCAT1 GUSB PARP1 CCL2 TNFRSF10A AGT PRDX5 IRAK4 ADA

Column: 12672_2026_4740_MOESM6_ESM.xlsx-pQTL_UKB_Phe_155_1-Gene
Genes (216): EGLN1 GUSB FGF2 FLT4 CXCL10 FN1 VCAM1 SLC16A1 MIF F2 FARSA PLAU ADIPOQ TIMP2 TTR HSPB1 YES1 FOLH1 HMOX1 PARP1 GFAP IL10 PLAT NFKB1 AKR1B1 CD86 ADA GC BID CCL2 PDGFRA ST6GAL1 TNFRSF1A ERBB3 APEX1 AOC3 KLK3 SULT1A1 MMP9 TGFB1 FLT3 CD83 YAP1 MET TGM2 PTPRC LGALS4 OPLAH HPSE ALDH1A1 GLRX LGALS1 ALPP ADH4 FASLG POMC AHCY PAEP GSTP1 CD274 CES2 VEGFA CD40 CES1 TEK AXIN1 EZR FABP4 LDLR LGALS8 APRT RNASE1 PDGFRB ABL1 SPP1 PTX3 BDNF FBP1 TFPI LGALS3 NRP1 MAP2K1 TXN CTSB CALCA IL33 CXCL1 IFNG NOS2 SERPINA6 PRDX2 MMP1 CSF3 TF TXNRD1 COMT TNFSF11 TLR4 BCAT1 BCL2 TG ERN1 CD55 CA9 PGF APP DPP4 LPL PLA2G2A IGFBP1 NPY SERPINE1 IRAK4 TNFRSF10B CTSC PECAM1 SELP CXCL8 CEBPB ICAM1 CASP7 TOP2B CCL4 SNCA CAT EGF PTN CBS CRH CTSD FABP5 TIGAR ERBB2 SMAD3 CXADR EGFR CXCL12 CPA1 CDH17 GCLM COL1A1 APOE SELE APOM NFATC1 CCL3 AGT MMP12 SIRT2 CD14 TP53 FGF23 IGFBP3 F3 MAPK9 KDR ACHE IDO1 AXL CASP8 ANPEP CPQ CASP9 CTSL GFER CA12 ENPP2 CD36 NOS3 LAP3 PKLR IGF1R CA2 NTRK3 SHBG ITPA TNFRSF10A CCL16 CDKN1A PRKAB1 GLO1 RET ADH1B APOD TNFRSF11B ACE CDH1 SOD1 FTCD SPOCK1 EIF2AK2 P4HB TGFA FLT1 ACP1 EIF2AK3 TNF PRDX5 CCL5 CASP3 PON1 MRC1 MMP3 EPHX2 CASP1 REN MMP8 FAS CD80 PARK7 ENO2 CD38 GDF15 NAMPT CSF2 MPO

Column: 12672_2026_4740_MOESM6_ESM.xlsx-pQTL_Dec_Phe_155_1-probeID; 12672_2026_4740_MOESM6_ESM.xlsx-pQTL_Dec_Phe_155_1-Gene_symbol
Genes (120): TG GSTM1 PYGL EGFR HAMP CRH IGFBP3 FABP4 BID MCL1 AKR1D1 MIF PRKCB PLCG1 COL1A1 CES1 SELP NRP1 GDF15 SLPI COMT FBP1 IGF1R GLO1 TF MET HINT1 MAP2K1 LGALS3 ENO2 SYK CXCL10 PTEN NTRK3 ADH5 PARK7 PLA2G2A TLR2 NFKB1 CAPN2 TGM2 GPT CD55 TIMP2 LGALS4 PDGFRA ALDH1A1 MAPK3 ALDH2 FGF23 ACP1 APP IGF1 FAS PRKCA ACLY CTSD EGLN1 NQO1 CAMP MAPK9 FOLH1 GLUL LDHB MPO GC STAT3 CSNK2B POR CPQ EGF ERBB3 ATF6 GUSB MMP2 TNFRSF1A NQO2 FN1 PARP1 HSF1 PLAU HPSE MMP9 IGFBP1 RPS6KA1 LAP3 ITPA APRT ERAP1 SHBG CRP CXCL12 VIM MAPK8 GFER TNFRSF11B LDHA ICAM1 KDR ADIPOQ RNASE1 PIK3CG P4HB FOXO3 CXCL1 CASP3 RET DUT HSPB1 F2 LTF NEU1 CDKN1B GAPDH RBP4 PKLR CD274 ADH1B VEGFA TEK

Column: 12672_2026_4740_MOESM6_ESM.xlsx-eQTL_C3_HEPATOCELLU_CARC_EXALLC-probeID; 12672_2026_4740_MOESM6_ESM.xlsx-eQTL_C3_HEPATOCELLU_CARC_EXALLC-Gene; 12672_2026_4740_MOESM6_ESM.xlsx-eQTL_C3_HEPATOCELLU_CARC_EXALLC-Gene_symbol
Genes (569): APP KAT2B CD274 ERN1 HDAC1 GSTO1 GLS NPC1 RAC1 ACACB CXCR2 MTOR VRK1 EPOR PTPRC LDHB TGM2 CDK2 CCNA2 MPG GARS1 CCNB1 HINT1 CACNA1H RAB7A ZEB1 VIM RBFOX2 AURKB F13A1 CLDN4 GSTP1 MYLK CTSB PTK2B CTBP1 PTPRA SQSTM1 PTK2 ALOX15 MAPK14 ESR1 PTGES NOP2 NAMPT GPR35 YWHAZ KRAS CCR7 GSTM1 MAP2K2 ITPA DHCR7 ALDH1A1 VCAM1 GOT2 METAP2 CLDN5 ADH5 PRMT5 LRRK2 DNMT1 TMPRSS6 CDKN1B ADRB1 CDC25A RIPK3 CASP1 MPO PCNA CTSD ATF4 TFPI NR1I2 CSNK2B MLKL CYP2E1 GAA DCUN1D1 AXIN2 ESRRA ATG4B NAT1 MGST1 AKR1C1 HSPB1 NOS3 AKR1B1 CSNK1D BECN1 CSNK2A2 SLC7A11 CD81 FLT4 ITK CEBPA PTGS2 SCD FGF2 PARP1 CPT2 KDM1A COMT PRKAG2 BID APEX1 HMOX1 SRPK1 PIN1 RNASE1 FUT7 PTGS1 PPARA KDM4A BCL2L1 BBC3 GPHN PHLPP1 MAP3K14 LGALS3 BRAF FLT1 TNKS PPARD EPRS1 ICAM1 BMPR2 TLR4 PRKAA1 TIMP2 ATP6V1B2 NFATC1 INSR GUSB TRPV1 PLK1 NR3C1 CREB1 JDP2 CBS TRIM24 PTPN1 KCNN4 PHB2 CD40 HSP90AA1 CYP2C8 SERPINE1 FARSB CYP24A1 CCNE1 UCP2 TNFRSF10B RET ACSS2 TNF CCND1 GFER BCL2 MTA1 EPHX2 FASLG JAK1 IGF1R FASN CDK4 AHCY LPL BAD EGF NFE2L2 AKR1C2 CTSL CES1 EGLN3 LGALS8 MMP1 PRKCA KEAP1 GDF15 RPS9 CHEK2 DHRS4 GLUD1 FAS GCLC BAK1 IRAK4 CYP11A1 NKX3-1 DHFR ILK JUN ABCB1 LPAR1 PRKCB GABBR1 SMAD3 CXCR4 CXCR1 ZHX2 CAMKK2 ITGB3 GFAP ESR2 RUNX2 AXL IGF2 ABCC2 GLI1 POMC USP10 MAP2K1 DAPK1 CYP1B1 EPHX1 SLC22A1 NLRP3 ADRB2 CDK7 BIRC3 SMAD2 SYK CA2 TXNRD1 ABL1 KCNH2 E2F2 BMP2 MDH2 CCR1 SOAT1 GLS2 TG GSK3B SLC5A5 ATF1 THBS1 ANPEP EIF2AK2 ATG3 CASP3 MMP9 SNCA TGFA ATF6 MYC CDC37 TLR9 PTX3 IDO1 GADD45A RUNX3 PRF1 GGCX PHB1 MAPT BCAT1 CDKN2A TRPV2 IGFBP3 GPT2 TBK1 LPAR3 LPCAT1 CBR1 CTBP2 ATF3 GRK6 SELP DUT LDLR NR3C2 RARG CYP2D6 RIPK1 TNFRSF1A PEA15 HGS FBXW7 CNR1 CASP9 PTPN12 KDM4C GPER1 GADD45B EGLN2 ENPP2 CES2 KIF11 IDE CXCL10 CCND2 HMGCR PLCG1 NMT1 KRT2 PTPN11 TUBB MMP8 SIRT2 NFKBIA SLC16A1 FTO HOXA10 PRKCE ATG5 CAPN1 KLF5 MYD88 CASP8 MIF NOS2 CDH1 SPHK2 GPBAR1 CYLD FDPS ADA LAP3 JUNB HPSE PGF CDKN1A ABCC1 CAT MDM4 NR1H3 UQCRC1 KCNA3 TCF4 SLC40A1 EIF2AK3 EZH2 ADIPOR2 RB1 KDM5B KDM3A USP7 VEGFA TEK HKDC1 HIF1AN EZR THRB MTAP KDM4B PLAT CHEK1 AKT1 SULT1A1 GLUL MDM2 IL4 PARK7 FTCD MARK3 ACLY GLO1 ASNS PIK3R1 FN1 DUSP3 PSAT1 S1PR2 DOT1L ATF5 TF P2RX7 TGFBR1 NQO2 SREBF1 PPARG FLT3 MAPK8 RASSF1 KDM5A SLC16A3 CXCL1 EP300 ZAP70 HSP90AB1 NPEPPS PFAS VCP FABP5 BRCA1 CD86 FOSL2 PTGER2 CACNA1D ERBB3 BIRC5 HK2 THRA CDK9 VDR COL1A1 ERAP1 PRDX5 CD36 SLPI FBP1 MYB ALDH2 BAX GATA3 GAPDH FKBP1A CYP21A2 CYP2J2 BMP4 SIRT1 BIRC2 HIF1A NFKB1 IL10 CYP17A1 CTSC DPP4 ENPP1 ST6GAL1 RARA ABCG2 SLC2A1 TNKS2 CASP7 FOS TOP2B NEK6 PRKCZ CAV1 RELA CEBPB HDAC3 TXN CAPN2 CCR4 ERBB2 SOD1 HMGB1 IL6 NQO1 POLB IFNG ALOX5 PLAU MAPK3 CCR6 RXRA HSPA5 SPP1 TP53 PPT1 IRF1 CDK8 SLC2A4 LGALS1 ACE ODC1 SLC7A5 XBP1 C5AR1 CCR2 CDC25B NEU1 HSF1 F2RL1 ADAM10 PRKCD CD14 PYGL PDE4D CCL2 SOAT2 APC AHR PTPN2 ACP1 MCL1 LDHA GGPS1 PLEK IL1B CYCS NRF1 GCLM CTNNB1 LGALS4 TRPM7 PPIA GSTM2 CDK6 STAT3 RARB AKR1C3 CPT1A TLR2 HSD17B1 YES1 HDAC4 SPI1 EGLN1 ROCK2 PIK3CD CNR2 HSPA4 STING1 SMO GLRX SRC SPOCK1 CD38 PRDX2 GBA1 NRP1 JAK2 HNRNPA1 POR P4HA1 ALOX12 PIK3CG PTGER4 PAX8 ABCA1 APOM CHUK PIK3CB APRT SIRT3 APOD CXCL8 KDM6B GCK MMP14 HPGD ITGB1 MAP3K5 FARSA LTF PRKAB1 CD55 PRKCQ LYN LPAR2 PTEN ENO2 ROCK1 TNFRSF10A CFLAR AXIN1 CPQ WDR5 RPS6KA1 MAPK9 SFTPB IKBKB TIGAR RAF1 TRPV4 STAT1 CSNK2A1 PIK3CA CD83 NUAK1 TYMS LEP NR1I3 MAPK1

Column: 12672_2026_4740_MOESM6_ESM.xlsx-pQTL_Fin_C3_HEPATOCELLU_CARC-probeID; 12672_2026_4740_MOESM6_ESM.xlsx-pQTL_Fin_C3_HEPATOCELLU_CARC-Gene_symbol
Genes (163): GDF15 ENPP2 EGF LDHA CD274 POR COL1A1 ACP1 NQO1 PSAT1 ADH1B HSF1 SFTPB HK2 FASN PLEK CXCL2 FGF2 CD14 CXCL1 GAPDH SELE FLT4 ENO2 COMT CASP3 PLA2G2A FOLH1 FN1 GLO1 UGT1A1 ADH4 LGALS4 P4HB TFPI APOE NMT1 PTN SYK PLAU ADIPOQ MCL1 KLK3 CTSD KDR ITPA CCL3 MMP12 AKR1B1 CTSB FBP1 ALDH1A1 MAPK8 HINT1 PDGFRA RET GSTP1 BDNF VEGFA ADH5 PDGFRB ACE MMP1 CCL16 PLCG1 AKR1C3 FTCD ICAM1 HSPB1 REN CAPN1 CAMP RNASE1 NRP1 ALPP GC IGFBP1 LGALS8 GAA CCL5 ALDH2 MAPK3 SPHK2 IGFBP3 GLUL CBR1 PIK3CG CDH17 LAP3 SLPI GLRX CD40LG GCLM MAPK9 CXCL3 TEK CXCL10 RPS6KA1 SERPINE1 MIF SIRT3 CAT FOXO3 HPSE RBP4 TNFRSF11B SHBG F2 VTN GSTO1 VIM ADH1A BID TF NQO2 LYN TGM2 ERBB3 PLAT ADH1C PARK7 IDE MPO CXCL12 HMOX1 NTRK3 GUSB APEX1 PIK3CA STAT3 TIMP2 PRKCA CD55 LTF LGALS3 MMP8 APP APRT AGT CDKN1B IRAK4 ERN1 GSTM1 CPQ MAP2K1 MET NFKB1 MARK3 EGLN1 GGPS1 NOTUM MRC1 CD36 APOM PPT1 PKLR ERAP1 CRP SPP1 SELP SNCA FAS MMP9

Column: 12672_2026_4740_MOESM6_ESM.xlsx-pQTL_UKB_C3_HEPATOCELLU_CARC-probeID; 12672_2026_4740_MOESM6_ESM.xlsx-pQTL_UKB_C3_HEPATOCELLU_CARC-Gene_symbol
Genes (213): EIF2AK3 LGALS3 ACE HSPB1 FLT4 SLC16A1 SOD2 CD80 CDH17 GCLM CBS CASP7 AOC3 ADIPOQ PRDX5 ICAM1 IGFBP3 RNASE1 ADH4 TIMP2 TIGAR FARSA BDNF IGF1R IDO1 TXN CD55 IL33 PLAU TNFRSF10A CA2 TGM2 TNFRSF1A SIRT2 ADH1B CASP8 NOS3 PLAT MIF SOD1 SELP MMP1 PRKAB1 LGALS4 APOD HPSE ADA MRC1 FASLG PLA2G2A TF ABL1 NAMPT TEK FABP4 MPO SERPINA6 IL10 CD38 PTX3 CD274 AXL CDH1 CXCL10 PTN PKLR EPHX2 DPP4 EGLN1 VEGFA BID SULT1A1 CDKN1A MAP2K1 CAT ALDH1A1 GSTP1 AKR1B1 MMP8 PDGFRB IRAK4 ERN1 CES1 FOLH1 AXIN1 POMC CSF2 HMOX1 FTCD PGF MET ANPEP VCAM1 PARP1 FN1 CXCL12 CTSL MMP12 APRT ST6GAL1 PAEP APOM REN NFATC1 ENPP2 CD86 FLT3 EGFR CCL5 SPP1 GLRX GDF15 FGF23 CD14 TNFRSF10B MMP9 TFPI CES2 NFKB1 ITPA RET SELE CSF3 AHCY TNFRSF11B SNCA CCL16 NPY CALCA CD40 CD36 MAPK9 CCL3 CA9 APP CCL2 FAS TOP2B CASP1 SPOCK1 EGF NTRK3 COMT TLR4 LGALS8 ACP1 PECAM1 MMP3 P4HB GLO1 CD83 GFAP SERPINE1 IGFBP1 TNF F3 NRP1 ALPP CPA1 CTSD IFNG CEBPB CPQ TG ERBB3 CTSB SMAD3 ENO2 EZR LGALS1 CCL4 KDR F2 EIF2AK2 YAP1 FGF2 TNFSF11 APOE CXCL8 TP53 ERBB2 FBP1 CASP9 TGFB1 PARK7 NOS2 PTPRC APEX1 TTR SHBG TXNRD1 TGFA LPL OPLAH CXCL1 FABP5 KLK3 CXADR PDGFRA GC BCL2 PON1 AGT CTSC GFER CASP3 BCAT1 LAP3 CA12 LDLR ACHE CRH YES1

Column: 12672_2026_4740_MOESM6_ESM.xlsx-pQTL_UKB_C3_HEPATOCELLU_CARC-Gene
Genes (212): CALCA APOD SPP1 EPHX2 FARSA MAP2K1 MIF AXIN1 CASP3 TGFB1 TOP2B TFPI TXNRD1 ADH4 LDLR COMT CD274 PAEP SPOCK1 GLRX FLT4 GLO1 FABP5 OPLAH HSPB1 ST6GAL1 ALDH1A1 TNFRSF1A CA9 IL33 ENPP2 CXCL1 PRDX5 CXADR REN ACE POMC CCL16 MAPK9 CDH17 FAS BID ADH1B CASP1 FTCD CPQ IGFBP1 FASLG TXN CTSD IGFBP3 NAMPT FLT3 APEX1 BDNF ERN1 MPO MMP12 TNFSF11 TNF CA12 PECAM1 SLC16A1 PLAU CBS CXCL12 AXL PKLR TIGAR ITPA DPP4 PGF IRAK4 CD14 TG PTX3 MMP3 SIRT2 TP53 TEK EGLN1 LPL CTSC RNASE1 APOE TNFRSF10B TNFRSF11B SMAD3 ABL1 CPA1 FOLH1 FN1 CCL2 APRT ICAM1 SERPINE1 ACHE CD55 CTSB ERBB2 AKR1B1 CASP9 APOM PLAT CD40 IL10 CES1 CCL4 MMP8 PTPRC CD38 CSF3 ACP1 MRC1 EGF NTRK3 CTSL GC BCL2 CEBPB LGALS1 MMP9 PDGFRB NFKB1 TTR CCL5 IFNG SOD1 KLK3 MET PTN FBP1 CAT TLR4 CASP7 LGALS4 CXCL8 PON1 ERBB3 CXCL10 LGALS8 FGF23 YAP1 NFATC1 FGF2 TGFA CCL3 CES2 AOC3 EIF2AK3 LAP3 TNFRSF10A F2 PLA2G2A EIF2AK2 PRKAB1 TF SELE BCAT1 KDR VCAM1 CDKN1A SHBG VEGFA CASP8 TGM2 LGALS3 GCLM ADIPOQ GFER GFAP ALPP CRH PARP1 GDF15 EZR IGF1R ADA PARK7 NOS3 CDH1 ENO2 CSF2 SNCA CA2 RET SULT1A1 HPSE GSTP1 AGT PDGFRA NPY TIMP2 SELP SERPINA6 CD86 F3 FABP4 YES1 EGFR NRP1 APP ANPEP CD80 CD36 MMP1 HMOX1 CD83 IDO1 NOS2 AHCY P4HB

Column: 12672_2026_4740_MOESM6_ESM.xlsx-pQTL_Dec_C3_HEPATOCELLU_CARC-probeID; 12672_2026_4740_MOESM6_ESM.xlsx-pQTL_Dec_C3_HEPATOCELLU_CARC-Gene_symbol
Genes (113): LTF ICAM1 GAPDH GPT ACLY VEGFA MET EGF APRT EGFR CXCL1 FN1 TLR2 CD55 MCL1 FAS GDF15 TF LAP3 SHBG HSF1 TEK NQO2 HSPB1 ITPA LDHB LGALS3 NTRK3 VIM IGF1 FGF23 CASP3 PLA2G2A TIMP2 RPS6KA1 SYK GUSB PRKCB CXCL12 GSTM1 LDHA CDKN1B IGFBP1 ACP1 ADH1B RET IGFBP3 PLAU ADIPOQ PTEN PYGL FOXO3 SELP HINT1 CRH CD274 CTSD MIF FOLH1 SLPI COL1A1 PARK7 AKR1D1 STAT3 KDR MMP9 GFER MAP2K1 CXCL10 PLCG1 ALDH1A1 PKLR GLO1 CRP MAPK9 CPQ F2 POR TNFRSF11B LGALS4 ENO2 NQO1 TG FBP1 IGF1R PARP1 PIK3CG PRKCA CAMP NEU1 MAPK3 NRP1 ERBB3 RNASE1 ERAP1 NFKB1 ADH5 GC ALDH2 EGLN1 GLUL FABP4 DUT CAPN2 HPSE COMT TGM2 MAPK8 CES1 APP MMP2 BID P4HB

Column: 12672_2026_4740_MOESM7_ESM.xlsx-eQTL_Phe_155_1-probeID; 12672_2026_4740_MOESM7_ESM.xlsx-eQTL_Phe_155_1-Gene_Symbol; 12672_2026_4740_MOESM7_ESM.xlsx-eQTL_C3_HEPATOCELLU_CARC_EXA-probeID; 12672_2026_4740_MOESM7_ESM.xlsx-eQTL_C3_HEPATOCELLU_CARC_EXA-Gene_Symbol
Genes (32): PTPN1 SPHK2 ITGB1 NR1H3 SFTPB PTGS2 RARG TRPM7 LPL ANPEP CHUK GRK6 ADAM10 PIK3CA PLK1 TOP2B BCL2L1 SLC7A5 ALDH1A1 CAPN2 HPSE RARB CDK8 KRAS CYLD FKBP1A CASP8 FAS MARK3 ADRB2 CASP1 MAPT

Column: 12672_2026_4740_MOESM7_ESM.xlsx-pQTL_Fin_Phe_155_1-probeID; 12672_2026_4740_MOESM7_ESM.xlsx-pQTL_Fin_Phe_155_1-Gene_Symbol; 12672_2026_4740_MOESM7_ESM.xlsx-pQTL_Fin_C3_HEPATOCELLU_CARC-probeID; 12672_2026_4740_MOESM7_ESM.xlsx-pQTL_Fin_C3_HEPATOCELLU_CARC-Gene_Symbol
Genes (15): ERAP1 ALPP ADH1B GLUL SPHK2 PRKCA MCL1 REN FOXO3 NQO2 ENPP2 CTSD ADH1C SYK APOE

Column: 12672_2026_4740_MOESM7_ESM.xlsx-pQTL_UKB_Phe_155_1-probeID; 12672_2026_4740_MOESM7_ESM.xlsx-pQTL_UKB_Phe_155_1-Gene_Symbol; 12672_2026_4740_MOESM7_ESM.xlsx-pQTL_UKB_C3_HEPATOCELLU_CARC-probeID; 12672_2026_4740_MOESM7_ESM.xlsx-pQTL_UKB_C3_HEPATOCELLU_CARC-Gene_Symbol
Genes (9): PGF YAP1 ALPP POMC PAEP ADH4 CTSC LAP3 BCL2

Column: 12672_2026_4740_MOESM7_ESM.xlsx-pQTL_Dec_Phe_155_1-probeID; 12672_2026_4740_MOESM7_ESM.xlsx-pQTL_Dec_Phe_155_1-Gene_Symbol; 12672_2026_4740_MOESM7_ESM.xlsx-pQTL_Dec_C3_HEPATOCELLU_CARC-probeID; 12672_2026_4740_MOESM7_ESM.xlsx-pQTL_Dec_C3_HEPATOCELLU_CARC-Gene_Symbol
Genes (8): MCL1 MMP9 ADH1B CAPN2 SYK PRKCA MMP2 CTSD
